Paper: PMC5540773
Source: Rummagene, which extracts columns of genes from supplementary tables. Genes are given as human symbols even where the study used another organism, and not in the table's order.

Column: v1.xml-TABLE_3-Geneb
Genes (9): YJU2B SUN5 CHD4 CFB LRRTM4 HR ARHGAP23 SCN5A NELL1

Column: v1.xml-TABLE_4-Genea
Genes (5): NELL1 YJU2B CHD4 SUN5 SCN5A
